Paper: PMC5225608
Gene lists read by software from the paper's tables and supplementary files (Rummagene). Names were converted to human gene symbols, whatever the organism studied; row order is not kept.

Column: srep40233.nxml--Gene
Caption: a sister taxa of whales but prior to the divergence between Mysticeti and Odontoceti (**Table 2**)  Functional effect of ancestral cetacean mutationsFGF3FGF5FGF9FGF10FGF11FGF14FGF19FGF20FGF21
Genes (21): FGF1 FGF10 FGF11 FGF12 FGF13 FGF14 FGF16 FGF17 FGF18 FGF19 FGF2 FGF20 FGF21 FGF23 FGF3 FGF4 FGF5 FGF6 FGF7 FGF8 FGF9

Column: srep40233.nxml--Genes
Caption: a sister taxa of whales but prior to the divergence between Mysticeti and Odontoceti (**Table 2**)  Functional effect of ancestral cetacean mutationsFGF3FGF5FGF9FGF10FGF11FGF14FGF19FGF20FGF21
Genes (9): FGF10 FGF11 FGF14 FGF19 FGF20 FGF21 FGF3 FGF5 FGF9
